Paper: PMC4636767
Source: Rummagene, which extracts columns of genes from supplementary tables. Genes are given as human symbols even where the study used another organism, and not in the table's order.

Column: 12958_2015_Article_119.nxml--Name_of_cytokine
Caption: Table **2**  Comparative profiles of immunopositive proteins in medium and respective transcripts in cells for selected cytokines in primary cultures with (1000 ng/ml) and without AMACCL4 (MIP1B)CCL5 (RANTES)IL1AIL1BIL-2RAIL6IL16MIFTNF
Genes (6): IL1A, IL1B, IL16, IL6, TNF, MIF
